Paper: PMC7106226
Gene lists read by software from the paper's tables and supplementary files (Rummagene). Names were converted to human gene symbols, whatever the organism studied; row order is not kept.

Column: main.nxml--Receptor
Caption: data sets consisting of orthologous amino acid sequences derived from different species were constructed (**Table 1**)  List of the 18 virus receptors used in this studyCD4Integrin αvβ3ACE2nAchRCD55APNPS receptorVCAM1HAVCR1CD46SLAMDPP4Ephrin B2, Ephrin B3DAG1TRFCASGR2
Genes (11): ACE2, ANPEP, ASGR2, CD4, CD46, CD55, DAG1, DPP4, HAVCR1, SLAMF1, VCAM1
